Source: Rummagene, which extracts columns of genes from supplementary tables. Genes are given as human symbols even where the study used another organism, and not in the table's order.

Genes (25): AKT1 ALK BRAF DDR2 EGFR EPHA3 EPHA5 ERBB2 FGFR4 JAK2 KRAS MAP2K1 MET NOTCH1 NRAS NTRK1 NTRK2 NTRK3 PIK3CA PTCH1 PTEN PTPN11 PTPRD STK11 TP53
Column: 13353_2021_677_MOESM1_ESM.docx-0-Gene
Caption: point mutations analyzed with LungCarta assay is presented in the Supplementary materials — Table **S1**  Supplementary file1 (DOCX 19 KB)

Genes (5): BRAF EGFR ERBB2 KRAS PIK3CA
Column: 13353_2021_677_MOESM1_ESM.docx-1-Gene; 13353_2021_677_MOESM1_ESM.docx-2-Gene
Caption: point mutations analyzed with LungCarta assay is presented in the Supplementary materials — Table **S1**  Supplementary file1 (DOCX 19 KB)

Paper: PMC8979864
